Gene lists read by software from the paper's tables and supplementary files (Rummagene). Names were converted to human gene symbols, whatever the organism studied; row order is not kept.

Genes (6): XBP1 EGFR MKI67 ESR1 PGR ERBB2
Column: 41467_2022_29358_MOESM8_ESM.xlsx-Fig_1B_C_and_Fig_3A-ensamble_id; 41467_2022_29358_MOESM8_ESM.xlsx-Fig_1B_C_and_Fig_3A-gene_symbol

Genes (48): KIT ERBB3 VIM TAGLN KRT8 COL6A2 COL1A1 EGFR CDH1 PRLR ERBB2 ERBB4 FAP COL3A1 CDH2 TWIST1 KRT5 COL5A1 FN1 GATA3 ZEB2 COL6A3 SNAI3 CD24 LUM KRT19 ZEB1 EPCAM MUC1 FOXA1 KRT14 AR KRT18 KRT17 MME ESR1 COL6A1 TP63 ACTA2 CD44 FBLN1 PGR CALCR ITGA6 COL1A2 SNAI2 GABRP SNAI1
Column: 41467_2022_29358_MOESM8_ESM.xlsx-Fig_1D-ensable_id; 41467_2022_29358_MOESM8_ESM.xlsx-Fig_1D-gene_symbol; 41467_2022_29358_MOESM8_ESM.xlsx-Fig_S3-ensamble_ID; 41467_2022_29358_MOESM8_ESM.xlsx-Fig_S3-symb

Genes (20): SPON2 MAGEA4 CCL2 CLCA2 DHRS2 PIP BCAS3 H2BC11 SCGB2A2 IRS2 TCF7 S100A2 XAGE2 PLCXD3 COL1A2 HSD17B1 KLK10 ACTG2 PDPN APOD
Column: 41467_2022_29358_MOESM8_ESM.xlsx-Fig_1H-gene_symbol

Genes (39): AR COL6A3 GABRP VIM KRT8 FN1 ZEB1 ERBB2 KRT19 MME EPCAM PRLR CDH1 FOXA1 FBLN1 KIT TAGLN SNAI2 COL3A1 LUM ACTA2 ZEB2 KRT18 EGFR MUC1 GATA3 COL6A1 CD44 CD24 ERBB3 ITGA6 KRT14 COL1A2 COL6A2 KRT17 TWIST1 COL5A1 COL1A1 SNAI1
Column: 41467_2022_29358_MOESM8_ESM.xlsx-Fig_S9-ensamble_ID; 41467_2022_29358_MOESM8_ESM.xlsx-Fig_S9-gene_symbol

Genes (128): PPID NR3C1 PLK1 EHMT2 PRKDC S1PR1 HSP90AA1 TP53 PTGS2 HDAC3 HDAC6 BRAF DNM1 ACAT1 DPP4 DOT1L NR1D1 S1PR3 POLA1 AHR PTK2 TGFBR1 CTSL LYPLA1 AKT1 TRPV4 EGFR MAP3K8 TRPC6 TACC3 USP14 PLD2 NAMPT SYK SPHK1 TYMS RIPK1 MCL1 PIK3CB IKBKB BTK EZH2 STK33 ARFGAP1 HNF4A IDH1 HDAC8 CERK CPT1A RHOA PKM SIRT2 PIK3CD MAPK14 MDM2 KLF5 TSPO TOP1 UGCG ALK VDR BCL2 FNTA TNKS P2RX7 ABCG2 PIK3CG SMO MTOR TXN BAX ATP5MGL AURKB HRH2 TERT DNMT1 DRD2 MGMT BRDT RAD51 SIRT1 NPM1 UBA1 SRC MET TASP1 SLC5A1 RARB XPO1 CRBN KPNB1 PAK4 PRKCB USP7 IGF1R BCL2L1 TTK HDAC1 FAAH RRM1 VCP RARA KIF11 CNR2 MEN1 ADORA2A PTP4A3 WEE1 PDE5A ARF1 TOP2A GLS NR0B2 WRN EP300 GSK3B PICK1 PIK3CA SCARB1 CA9 ATM GPER1 CASP3 RARG CXCR2 F2R CYP17A1 NCEH1
Column: 41467_2022_29358_MOESM6_ESM.xlsx-1-Unnamed_6
Caption: to selectively inhibit the growth of either the HER2− subpopulation or the HER2+ subpopulation: **4**  Supplementary Dataset 04

Paper: PMC8971486
